Paper: PMC12361992
Gene lists read by software from the paper's tables and supplementary files (Rummagene). Names were converted to human gene symbols, whatever the organism studied; row order is not kept.

Column: mmc1.docx-1-Gene
Genes (13): ATF3, BHLHE41, BIRC3, CXCL11, CXCL3, CYP1B1, GAPDH, H3C4, H4C14, IFNB1, PPARGC1A, TNFAIP3, TSLP
